Paper: PMC4846051
Gene lists read by software from the paper's tables and supplementary files (Rummagene). Names were converted to human gene symbols, whatever the organism studied; row order is not kept.

Column: ott-9-2247.nxml--Cell_markers
Caption: and aldehyde dehydrogenase (ALDH), since they are the most popular molecules in EC research (**Table 1**)  Cell-surface markers in cell lines of ECCD271CD90α6briCD71dimTACC3LgR5CD44CD44+/CD24−ICAM1 and CD44ABCG2CXCR4+ALDH1
Genes (6): ABCG2, ALDH1A1, CD44, NGFR, TACC3, THY1
